Source: Rummagene, which extracts columns of genes from supplementary tables. Genes are given as human symbols even where the study used another organism, and not in the table's order.

Genes (9): CAMKK2 FER IGF1R INSR OSR1 PTK2 RPS6KA1 RPS6KA3 TNK2
Column: v1.xml-Table_1-Kinase

Paper: PMC5752595
